Gene lists read by software from the paper's tables and supplementary files (Rummagene). Names were converted to human gene symbols, whatever the organism studied; row order is not kept.

Genes (29): PTK2B, PNKP, APOD, SFPQ, PXDNL, SOD2, CYP1B1, IL18BP, TREX1, CD38, JAK2, APEX1, MAPK9, TNFAIP3, PTPRN, RRM2B, G6PD, SOD3, FBLN5, TACR1, NCOA7, JUN, XRCC1, GCLC, ERCC1, EGFR, BCL2, ATP13A2, ZC3H12A
Column: mmc1.xlsx-S_table_1-29_OSRG_were_identified_by_univariate_cox_analysis

Genes (1138): GNG11, NGFR, AKT3, CAV2, CCL19, LTBP2, SCN2B, PRG4, MYH11, ACSL5, FAM162B, FIBIN, BMP6, NNAT, TCEAL7, PODN, SWAP70, RAPGEF3, TNXB, HVCN1, ARHGAP30, LRRC4B, ADRB2, FSTL1, CELF2, VSTM4, SLC22A11, MAFB, DLC1, PLAC8, TMEM255B, BCL6B, PTPN7, SLAMF6, APOLD1, NEXN, PPM1F, CSF2RA, RPS6KA2, HIC1, MYL9, TSPAN2, PDE2A, S1PR1, PCOLCE, CARD6, ABCA6, PLXDC2, CLEC10A, PLSCR4, HOXA5, HEPACAM, ADH1C, ZNF831, SGK1, NPR2, CCM2L, FAM107A, HSD17B11, FGF1, TFPI, COL8A2, CCR5, ENPP2, HLA-DQB1, FHL5, CCR7, RGCC, CCDC69, TBC1D10C, INMT, SCARF1, THSD7A, LRIG3, TMEM119, ABCD2, CLIC5, AGAP2, FAM124B, SERPING1, ANGPT4, CD226, F2R, F3, HLA-DRA, SH2D1A, PAQR8, FAS, SPON1, P2RY10, SPRY1, CD74, ABCC9, CMKLR1, EHD4, EVI2A, DKK2, RERGL, PER1, FOLR2, CASS4, SELL, NCKAP1L, ITM2B, STAP1, ARHGAP31, CRHBP, CD34, ID4, LCK, TBC1D2B, HSPG2, NRXN2, PIK3IP1, LILRA4, S100B, RASAL3, ESAM, MAGEL2, F10, TNFRSF13B, SLC12A4, SPON2, RAC2, STARD8, RBPMS, EGR1, RACGAP1, CD2, FLNC, TNN, PDE1B, RCSD1, POU2AF1, GAS1, PLEKHO2, FAM78A, RASL12, RUNDC3B, PAMR1, IRF8, SFRP4, LTBP4, CPXM2, LRRC70, LRRC2, LPCAT2, PDLIM7, SVEP1, C7, DPEP2, PRELP, CORO2B, PDGFRA, CCDC152, LCP1, CASQ2, PLD4, MMRN2, PI16, FAT4, SLC7A3, RUNX3, AFAP1L1, PLXDC1, GIMAP2, EFEMP2, GGTA1, TIE1, ALDH2, EVC2, CLEC1A, FZD4, RCAN1, ZFP36, RAMP2, VEGFC, NCF4, CD300LB, KLHL13, PLIN4, GRAP, CD52, CCL21, ADCY4, HTR2B, C11orf21, BICC1, ADAMTS1, CD79B, SMIM10, YPEL4, STK10, APOBEC3G, H6PD, GZMM, BANK1, CRTAM, CA4, TLL1, TMCC3, CCDC178, P2RY12, ELN, SLC2A3, EMCN, NFATC2, P2RX1, PTGER4, AKNA, CTSW, KCND1, AOC3, GIMAP8, PRR5L, DLL1, GNG2, MATN2, CAPN11, CYYR1, SCARA5, PIK3CD, SYNPO2, AIF1, ISM1, TEK, NAALADL1, CNN2, CASP1, UTS2R, ECM2, LST1, CXCL2, ARL15, CX3CL1, MAP4K1, BOC, TAMALIN, ARHGEF40, ELK3, IL11RA, GBP2, SIT1, PRIM1, ITK, HOXA4, LY86, SNX20, ARHGAP20, HLA-DMA, TRAF1, CTSH, ADAMTS5, LAMB1, BMX, TGM2, CYTL1, CMA1, LGALS2, MYCT1, ENTPD1, KLF4, AMOTL1, EPAS1, FABP4, TACC1, TMT1A, CLDN19, COL17A1, KIF17, SNAI3, NCR3, HYCC1, GPSM3, CD27, RDH5, STARD9, ALDH1A3, TOX, CRISPLD2, CD36, GZMK, COX4I2, OGN, ATOH8, PCDHB15, FOXM1, KDR, ARHGDIB, CADM3, RASSF5, PTGIR, PREX2, KIAA1755, RHOJ, HLA-DMB, ATP1B2, MEOX1, AQP1, PALD1, NOTCH4, S1PR4, CNRIP1, HGF, ANKRD53, FOSB, XPNPEP2, ANK2, PRDM8, CYTIP, SYNE3, BTNL9, OSR1, F2RL2, ZCCHC24, LCN6, PDGFRB, PHLDB1, TRIM22, MRC2, FBLN2, PRF1, ACAP1, DOCK8, INPP5D, ALDH1A1, HSD11B1, FMNL1, NSG1, ACSL4, HCLS1, PAPLN, NRP1, ADAMTS9, TCF7L2, C6, LRFN5, PTPRC, HPRT1, MAP3K14, SNCA, GZMH, TNS1, TPO, THSD7B, SASH3, ADAMTS10, LAMP5, CTSG, CLEC3B, PKD2, KLRB1, FAM110D, CD247, CASP4, VWF, CLIC2, NRN1, IL2, NR5A2, CCDC50, RASGRF2, RNFT2, DTX1, PSTPIP1, USHBP1, DPYSL3, CLMP, LCAT, RNASE6, SIRPG, LAMA2, ADIPOQ, FLT4, SERPINF2, GINS2, CDC42EP5, NR4A1, DUSP1, SLCO2A1, SLIT2, SRPX, CSF2RB, P2RY13, CEP112, PGM5, SAMD5, CPXM1, LY9, FCN1, TNFRSF8, CLEC14A, ALDH1A2, TP63, EMP1, LHX6, TIMP2, PARP15, PBK, SERPINB9, PIK3R5, BLK, AKAP12, CDH23, KL, ZAP70, AOX1, ADH1B, PPP1R15A, P2RY14, FNBP1, WDR86, HHEX, CD79A, CD28, LTB, TBX21, IKZF1, CLDN11, FBLN5, SMIM3, BACH2, TCF4, RBP4, TMEM100, A2M, RASIP1, NPC2, GAS6, CCDC8, TBX15, ARL4C, PTPN21, LGALS3, GLI1, LGALS12, CASP10, TSPAN11, GLI2, HOXD9, ITM2A, FERMT2, ZNF165, PRC1, PLCL2, HLA-DOA, TMEM204, PPP1R14A, FILIP1L, TAGLN, TNFRSF1B, SLFN11, HRH1, CPNE8, FLI1, CARD11, COL3A1, TMC8, ITPRIP, TMEM220, SOX17, PTH1R, IRAG1, CAMK4, SMAD9, ALOX5, COL15A1, SORCS2, SCN4B, C16orf54, LGI4, STARD5, PTPRM, TNFAIP3, SYDE1, GEM, APOBEC3D, C11orf96, TSHZ2, DPEP1, PPP1R16B, SFRP1, TACR1, CYP1B1, FRZB, KLHL6, CTDSP1, ACVRL1, CD40LG, DOCK2, PLA2G2D, ITGA7, MS4A6A, CSGALNACT1, GPR146, MAS1L, APOD, ETS1, CD3G, MEF2C, IRF4, APLNR, HMCN2, HLA-DQB2, CDH5, C1R, CD8A, MAP1LC3C, ATF3, APOBEC3C, GJA5, CFLAR, RILPL2, KCNA3, CLDN5, TAGAP, PDGFRL, PCDH18, SELPLG, EBF2, NOS3, TRAF3IP3, PDLIM1, FMNL3, IL3RA, ZNF423, BHLHE41, TMEM252, G0S2, ACVR1C, RNF125, AEBP1, TMEM132C, CCR4, MEGF6, FOXF2, RASSF9, MYO1F, PDZD2, ARHGAP23, GLIPR1, SLAMF1, PLEK, KANK2, DHH, RBMS2, LPXN, CFD, LEPR, TPST1, KLHL29, EGR2, C3, SLC17A7, HSPB7, DNASE1L3, SLC19A3, UBASH3A, HPSE2, GPRASP1, CD53, MGARP, CASP12, CD6, TSPAN7, MMP3, BTLA, LZTS1, ID1, EOMES, FGL2, ACTA2, BIN2, LPL, PTN, CFI, FMOD, MMP2, FBLN1, NLRC3, IFI16, CD99, SPOCK2, ANXA3, EDNRB, IGSF10, JAM3, TNFSF12, PDK4, HLA-DPA1, TXNIP, CD248, RIN3, CIITA, CD1C, THBD, KANK3, GXYLT2, WIPF1, GIMAP7, ST3GAL2, MMP19, TGFB1I1, COL16A1, ICAM3, HLA-DRB1, CST7, NRIP2, ARHGAP9, CIDEA, ID3, SKA1, DDR2, PDGFD, CD3D, IGFBP7, NIPSNAP3B, JAM2, MAF, C1QTNF6, PTPRB, LY96, COL6A3, IL2RG, GPR153, EHD2, PXDC1, NR2F2, PLXNA4, PCDHGC3, IGF1, DOCK11, LMOD1, PRRX1, CD93, PLA2G2A, ITPRIPL1, DPT, KCNIP2, GPR132, RCAN2, LRP1, ABCG2, NR4A3, LYL1, SH3D19, SLIT3, TBX5, CPVL, TNNT3, C1QTNF9, IFFO1, PYHIN1, HSPA12B, GSTM5, ZEB2, TRABD2B, GIMAP4, ST6GALNAC3, CALD1, TSPAN32, POPDC2, TCN2, GJA4, IFNGR1, RGS18, BTK, DCN, HLA-DQA1, BATF3, GRAP2, TMEM255A, PAICS, EFNB2, THEMIS, MSRB3, SLFN5, ECSCR, ANGPTL2, PRKCB, MEDAG, ITIH3, SLA2, GZMA, IL33, ISLR2, WLS, SHROOM4, GPX3, ETS2, CPZ, GAB3, C1QTNF1, SYT11, ARHGAP24, C1orf162, HLX, RARRES2, PRKCH, ADCYAP1R1, CD5, NAP1L3, ELMO1, CSDC2, KLF9, MS4A2, MXRA8, CYGB, CCL5, LRRC32, SLC22A3, SLCO1C1, WTIP, TLR4, RASSF2, APBB1IP, SLC16A7, ROBO3, CDKN1C, FST, POU2F2, BHMT2, NKG7, KLF2, GYPE, PLCB2, WWTR1, FOXO1, DAB2, LCP2, FNDC4, CCL16, KIT, MCTP1, PECAM1, AXL, FAM43A, NNMT, GAPT, SORBS1, MAML2, TRAT1, RAB3IL1, IL4R, GPIHBP1, CCDC3, CD96, STAC2, SLA, LATS2, FCER1A, TGFB3, GRID1, SELP, GALNT15, FGD5, CD3E, GPR174, VIM, FYN, NLRP1, SFRP2, FAM13C, FXYD1, MSC, ANXA1, SPNS2, SOX7, ARHGAP6, GIPC2, IGLL5, PLK3, IPCEF1, CCL22, IL18R1, CD200R1, PDLIM4, RASA3, ICAM2, ARHGAP11A, CALCRL, GFI1, RAB8B, FERMT3, PALMD, GLYAT, MPEG1, DPYSL2, BUB1B, TMEM88, HSPD1, KNSTRN, CD4, THBS4, TLR10, RFTN2, FGR, GYPC, CD8B, CD1E, CCL23, VIT, GAS7, KIF21B, PPP1R12B, ARHGAP25, CORO1A, EBI3, ABCA9, MUCL1, EBF3, PTGDS, JUNB, GFPT2, SNED1, KCNMB1, PEAR1, ITGAL, APOL4, SERPINF1, TGFB1, LTAP1, SPN, ACVR2A, ANKDD1A, GREM2, RMDN2, HMCN1, ABCB1, JUN, PRAM1, STAT4, NKAPL, AMPD1, ASPA, EBF1, IL10RA, PCSK5, GADD45B, MAMDC2, DPP4, SELE, EVI2B, ZNF366, RUNX1T1, TSLP, SOCS2, TM6SF1, PLVAP, TMEM200A, STRA6, MDFIC, COL6A1, IRAG2, CD40, WAS, NDN, HLF, HLA-DPB1, CD200, CCL28, RASGRP4, TSPAN18, MET, PDE7B, TGFBR2, HCST, CCDC80, NRROS, ITGA9, COL6A2, SRL, DGKA, SSPN, EGR3, P2RY8, GPR4, PODNL1, ARAP3, TDRD10, MFAP4, GNAL, ADAM33, TLE4, PDPN, PROS1, PDE1A, MRGPRF, CHL1, OLFML1, IL1R1, CXCL12, PID1, CTSK, STAB1, LGI2, LDB2, IL12B, CFP, XCR1, CD1D, FHL1, MECOM, FLRT2, MS4A1, SAMD3, ACSM5, LIX1L, CSRNP1, CXCR3, PIK3R1, UQCC6, SAMSN1, TNFRSF17, TWIST2, BNC2, BST1, IL7R, CD37, LEP, GJC2, ZFP36L1, COL6A6, SSC5D, C1S, ARHGEF15, PIK3R6, ITGBL1, EVA1C, ABI3BP, MN1, TNFAIP8, FLT3LG, GSN, GLT8D2, ARL4A, CCNB1, CD300LG, RASGRP2, C1orf54, HTRA1, ROBO4, RAB33A, EDN1, CYTH4, FCRL3, CD48, NLRP3, ZFP36L2, FGF7, SCIMP, BHLHE22, EMP3, ARHGEF38, ZEB1, SOCS3, TASL, GPR171, CIDEC, ARHGAP15, SLC1A7, ISLR, RGL1, JAK3, MYLK, E2F1, MILR1, NEDD9, BGN, RBMS1, PIGR, CHST7, PLAC9, TIPE2, ADAM12, LIPE, GPR183, ADAM23, CCND2, CCL17, SCN7A, DACT3, PLEKHA4, MMRN1, HPGDS, HSP90AB1, C14orf180, GPD1, MMP28, KCTD12, LSP1, OLFML3, CPA3, GIMAP1, GARRE1, MEOX2, CHRDL1, TCF7, AVPR2, FGF18, PTCH2, CLDN15, FOS, CLEC2D, DOK2, LBH, IGFBP6, CCR2, EGFLAM, SCN4A, GIMAP6, TAL1, MME, SYNE1, STK17A, FCRLA, LIMS2, ABI3, COL14A1, PARVG, IL16, SOX18, HSPB6, ATP8B2, ABCA8, CMTM3, GMFG, LRCH2, PHYHIP, ABCD4, ENG, MRAP, RCBTB2, CLEC2B, ASB2, SRGN, SYNPO, PPARG, FAP, RFTN1, SCPEP1, CH25H, HLA-E, HEG1, NPR1, ITIH5, SPARCL1, TRABD2A, CD69, RASL11A, IL6, GDF10, PIP4K2A, DNAAF9, C8orf88, LOXL1, FEZ1, ANKRD65, MFNG, ACACB, KLF6, COL1A1, TMEM37, PLXNC1, SERPINE2, LMO2, DPYD, STK17B, HAAO, SPNS3, PLIN1, PCDHGB7, IGDCC4, IL34, SPRY2, TPK1, LPAR6, NR2F1, SCARF2, LUM, LTF, KERA, SNRK, SNAI2, CDO1, SPAG5, NOD1, PTGIS, SGCE, FMO2, BTG2, ERG, OAF, LRRN4CL, RBMS3, CKAP5, CPED1, OMD, TSHZ3, LAYN, CNN1, SIGLEC6, SCML4, ARID5B, FREM1, CFH, SHANK3, ANGPTL1, CDC14B, EMILIN1, TBX18, KLRG1, GGT5, AOAH, RECK, VAMP5, SOD3, WDFY4, NCAPG, BIRC3, CAV1, GPR34, SLC9A9, ANTXR2, RSPO3, MYOM1, MAB21L1, PRDM1, ALPL, LYVE1, SEMA3G, KRT14, TESPA1, SH2D3C, CILP, CLIP3, SHE, ZYX
Column: mmc1.xlsx-S_table_4-1_170_DEGs_were_identified_among_OSRG_subgroups

Genes (395): PDGFRA, MICB, ZFAND1, VNN1, PSIP1, HYAL2, TREX1, FBXO7, HDAC6, PRKCD, PAGE4, NOL3, GPX7, ENDOG, PTPRK, ATOX1, ATF4, STC2, ALOX5, NCOA7, MAPK1, ECT2, WNT1, SLC8A1, BMAL1, ERMP1, HIF1A, ATP2A2, HEBP2, NONO, ZNF580, SETX, MSRB3, TSC1, HP, PPARGC1B, PDGFD, PRKD1, ATF2, THG1L, PCNA, NEIL1, DDR2, WRN, ERCC6L2, ANXA1, DAPK1, GJB2, MCL1, CYP2E1, NFE2L2, MTF1, UBE3A, ANKZF1, SESN2, ERCC2, TXNRD2, STAU1, BNIP3, ANGPTL7, PRDX4, IL18BP, PRDX3, GLRX2, SLC4A11, FOXP1, AIFM2, AIFM1, ATRN, CHD6, NET1, TP53, RCAN1, SESN1, JUN, CAPN2, GATA4, LONP1, JAK2, STAT6, ETFDH, HGF, GPX5, IL10, EGFR, ABCC1, SESN3, CD38, PRKAA2, SIRT2, GPX3, RGS14, CCS, GPX4, TBC1D24, MGAT3, MET, SP1, NME8, STOX1, PXN, TMEM161A, GPR37L1, PNKP, PYCR1, UCP1, IMPACT, PTGS1, ANKRD2, MAP1LC3A, GGT7, CRK, RIPK1, TXNIP, BAK1, BRF2, TLR4, PENK, MAP3K5, P4HB, APOA4, PTK2B, NDUFS2, PDK1, DHCR24, RHOB, VKORC1L1, ALS2, RELA, FBXW7, SCGB1A1, PAX2, FUT8, PRDX1, RRM2B, ARL6IP5, CTNNB1, SLC1A1, PRKAA1, INS, ABCD1, OSER1, ERCC3, LRRK2, ZNF277, CYP1B1, CPEB2, KRT1, ARG1, IDH1, ADIPOQ, GCLM, RBM11, SLC25A24, APEX1, KEAP1, MGMT, BECN1, EZH2, CRYAB, IPCEF1, PTGS2, RPS3, PINK1, HAO1, FER, PPP2CB, G6PD, PDE8A, GFER, EDN1, PON2, MAPK3, LIAS, GPR37, OXSR1, EDNRA, PNPT1, TNFAIP3, HDAC2, HMOX1, WNT16, DUOX1, LPO, IL1A, PYROXD1, SCARA3, ADNP2, CASP3, ADAM9, NDUFB4, PCGF2, CD36, AQP1, CHCHD2, GPX1, DIABLO, TRPM2, BMP7, FANCD2, GPX8, MGST1, FZD1, ATP13A2, ACOX2, PKD2, FOS, EPAS1, NR4A3, PRDX6, PPIF, ETV5, PXDNL, NFE2L1, NDUFA12, PSEN1, SDC1, CAMKK2, FOXO1, FKBP1B, NOS3, STAT1, PNPLA8, PYCR2, BANF1, PLA2R1, TACR1, NOX1, BAD, PARK7, GSS, AIF1, NME5, CAT, PDGFRB, HYAL1, ZNF622, PLK3, TREM2, PAWR, PRKRA, CYB5B, LANCL1, ERCC6, AKT1, OXR1, RBPMS, HMOX2, MAPK13, TLR6, UCP2, GPX2, KCNA5, PRR5L, MBL2, ERCC1, EPX, PARP1, PXDN, MAPK8, ERN1, MELK, CHRNA4, GSTP1, NDUFA6, CYGB, MAPK9, UCP3, HNRNPM, BTK, MSRA, PPP1R15B, FBLN5, SOD2, PTPRN, AREG, MPV17, APOD, PDK2, PLEKHA1, MCTP1, NUDT2, C19orf12, HSPA1A, RIPK3, ABCB11, PPARGC1A, AGAP3, PRDX5, SGK2, CHUK, UCN, CA3, DHFR, MAPT, TRPA1, GSKIP, SLC23A2, SOD1, MPO, TOR1A, GCLC, MAPKAP1, IL6, DHRS2, PPIA, APP, REST, MYEF2, HSPB1, NQO1, SNCA, STX2, FXN, PDCD10, RWDD1, TRAP1, MMP3, PDLIM1, SOD3, FABP1, FOSL1, STAU2, GSR, NUDT15, SIRPA, MSRB2, STX4, SIGMAR1, GCH1, STK25, STK24, NR4A2, ATP7A, ZC3H12A, SMPD3, APTX, HTRA2, ROMO1, BAG5, AKR1C3, ID1, FANCC, COL1A1, SLC7A11, TAT, BCL2, MMP2, TNF, NDUFS8, VRK2, FYN, ABL1, KLF2, OGG1, ALDH3B1, MT3, KDM6B, PML, XRCC1, MMP9, CDK1, UBQLN1, SRC, SRXN1, ALAD, TPO, MMP14, SPHK1, NUDT1, MAPK7, SFPQ, TXN2, PSMB5, SIN3A, EIF2S1, ARNT, PRNP, APOE, TLDC2, PRDX2, TXN, AXL, CRYGD, DGKK, TPM1, RNF112, HSPA1B, TP53INP1, DUOX2, HSF1, HBB, SIRT1, RAD52, ERCC8
Column: mmc1.xlsx-S_table_5-395_DEGs_were_identified_with_Univariate_Cox_analysis_P_0_05

Genes (158): LSP1, SPOCK2, TMEM119, HCLS1, TAGLN, COL6A2, GPX3, ISLR, RGS1, NNMT, UBD, CD4, IL7R, EEF1A2, FOS, KRT5, SFRP1, BMPR1B, ALDH1A1, LTF, COL6A1, HLA-E, EMILIN1, KCNJ3, MMP2, HLA-DQB1, CPXM1, COL1A1, CD2, CYBB, APOD, ELN, IL33, CHI3L1, CD79A, GIMAP4, GABRP, COL3A1, KRT7, TNFRSF1B, COL17A1, HLA-DQB2, IL2RG, GSTP1, PODN, GPR183, PTN, MFAP4, CXCL14, AIF1, KRT17, ITGB2, LTB, CTSS, CD52, SPARCL1, HLA-DPB1, APOE, LYZ, C7, CXCL11, SASH3, MPEG1, CCR7, KCTD12, CCL19, CXCL12, GBP1, SYT13, S100A9, PTGDS, FBLN5, LCK, COL14A1, HLA-DPA1, SLAMF7, RAC2, CHRDL1, PTPRC, GZMK, NKG7, GEM, C1S, CD3E, DPT, SFRP2, HLA-DQA1, THBS4, GZMA, SOCS3, MUCL1, CD27, GIMAP7, SERPING1, GBP4, SFRP4, IFI16, IGLL5, ITM2A, OGN, G0S2, CXCL9, CD48, ADH1B, SELPLG, CXCR3, CST7, GAS1, KRT14, PLEK, VTCN1, CD53, RARRES1, ADIPOQ, EVI2B, ANXA1, TGFBR2, CCDC80, CCL21, SRGN, FGL2, ZFP36, CRISPLD2, C1R, CILP, HLA-DOA, CCL5, CORO1A, MMP7, F2RL2, CD8A, HLA-DRA, HLA-DMB, C1QA, FDCSP, C1QB, CCL2, CXCL10, C3, CD3D, LUM, MMP3, HLA-DMA, CPB1, FOSB, EGR1, FBLN2, CTSK, SERPINF1, PLIN1, DUSP1, HLA-DRB1, SELL, CXCL13, DCN, FABP4, CD74, IL32
Column: mmc1.xlsx-S_table_7-160_DEGs_were_identified_among_high_and_low_OSRG_score

Paper: PMC11283013
